Paper: PMC2674145
Source: Rummagene, which extracts columns of genes from supplementary tables. Genes are given as human symbols even where the study used another organism, and not in the table's order.

Column: v1.xml-Table_II-Influenza_RHGP
Genes (20): ADAM20, AKT1, ARID1B, CARMIL1, CHM, COG5, COX5A, CSNK1D, GRK6, HERC6, LSM4, MDN1, MROH1, MRPL42, N4BP2, PKD2L2, RAD51B, SF3A3, STXBP1, ZNF7

Column: v1.xml-Table_II-HIVBrass_et_al_2008_Science_319_921
Genes (11): ADAM10, AKT1, HEATR1, LRRC8D, LSM3, MDN1, NDUFB7, PKD1L2, SLC46A1, VPS53, ZNF12

Column: v1.xml-Table_II-HIVKonig_et_al_2008_Cell_135_49
Genes (8): ARID1A, COX6B2, DDX23, MRPL10, RAD21, SLC35A2, STXBP1, ZNF148

Column: v1.xml-Table_II-WNVKrishnan_et_al_2008_Nature_455_242
Genes (9): CHML, CSNK2A1, GRK6, HERC1, LSM8, NDFIP1, RAD51, VPS33A, ZNF214
